Paper: PMC10937804
Source: Rummagene, which extracts columns of genes from supplementary tables. Genes are given as human symbols even where the study used another organism, and not in the table's order.

Column: 432_2023_5548_MOESM9_ESM.csv--gene_symbol
Genes (522): STRIP1, HTR1F, CADM4, CTCF, TJAP1, LRRC69, MIS18A, CYC1, CDC34, TIMM29, UBALD1, SRM, CLPP, TMEM259, EFNA3, MRGBP, CPSF4, CENPF, CSTF2, ZNHIT3, TIMP3, ERP29, RPAIN, GRAP2, ZNF768, RETREG2, DLGAP5, KCTD14, NR1D1, MAN1C1, IPO13, OCM2, SPRING1, FLII, SIAE, NTAN1, REEP4, PSMD7, KIAA1191, SHARPIN, DUSP22, APEH, RPL23A, DHX16, NR1H3, IMP4, KCNRG, WDR81, CPQ, PLXNA1, KRTAP9-4, LATS2, SLC46A1, ADCK1, SLC6A6, NT5C3B, MCAM, NOSIP, SCAMP2, RANBP3, MAP3K6, TMCO6, TMEM129, SLC75A1, UMPS, UPK2, IL1RAP, SCUBE3, COX6B2, PIH1D1, STX19, ATP13A2, OLFML2B, PWWP3A, NPTX1, TMEM160, PCBD1, TMEM39A, SERPINB3, PIEZO1, SMAD7, EEFSEC, RPA1, EIF4E1B, PIMREG, ITPK1, VTN, LILRA5, OR52R1, ZNRF3, NAB2, SLC25A11, ERAL1, NPEPL1, SMG9, NARF, KRTAP4-7, KLF10, INTS15, ACD, NDUFA2, FBXL22, CT45A10, LRP10, ZDHHC14, WDR91, PCDHB7, MUC15, CPSF1, RWDD2A, AMIGO1, SCAMP4, LDLRAD1, BUD23, ZNF230, PRICKLE3, GALNS, NABP2, SIMC1, ZBTB2, USP19, KANSL2, TRAPPC3, UBAC2, HYOU1, PLPP2, MGAT4B, CERS4, FBF1, LPCAT4, MRPL4, RFLNB, ZNF683, RAB15, MAN2B1, RNF38, ATP6V0B, OR10J1, CDIPT, NFS1, MLEC, PDE7B, CMTM4, PAQR7, KNL1, NYNRIN, COPE, CAB39L, VEGFB, UPK1A, SYVN1, TANC1, DNASE2, KCND3, ZSWIM4, CTSH, CBY1, MTSS2, INPP5K, RHOT2, CPO, RAB20, DCLRE1B, LPAR3, PFKFB2, INTS9, BET1L, OR6F1, WDR45, BCL2L1, THAP7, ASB13, CPXM2, ZFYVE26, TTK, RAB3A, COL8A2, RBBP9, SCNM1, KCNE2, COPS3, EFNB3, ARF3, TMBIM1, OSBPL10, PODNL1, FBXO31, TMEM86A, GGTLC2, ETV5, BEND3, GPKOW, GLMP, L3MBTL3, NUBP2, PEMT, FOXC1, SGSH, MDH1B, CCDC134, EXOSC2, TNFRSF17, TTLL4, KSR1, MRPL34, RASL11B, CTSF, CBX4, EVI2A, DGCR6L, B3GLCT, BUB1, SSNA1, TMEM109, USF2, ZNF362, PLAT, GDF15, BBLN, RNF122, APH1A, URM1, NRBP1, IFRD2, MRAP2, AKR1A1, PES1, CPNE8, B3GNT9, STK32B, UBE2D4, TCF21, APEX2, ALG3, SMIM29, SNTN, NUDT16, TMEM185B, USP31, KLC2, SERPINB9, AIMP2, TIMM10, ING2, BRI3BP, CYP11B1, SARM1, MKI67, SNX12, MAMDC2, TMEM154, TMEM222, KIF1C, TRIM27, SLC4A11, CYP2F1, TDP1, TRIB2, EPS15L1, FTSJ3, SYS1, LEO1, CIAO3, PHLPP2, GEMIN6, TMEM134, VAC14, SLC12A4, TST, USP27X, ATG101, TMEM150A, ZHX2, PGC, NOC2L, DCAF15, GFUS, PLD3, ACSF2, DKK1, H4C1, CHCHD6, MCM6, PITPNC1, SRPRA, MYL7, SIRAL1, PDCD11, PLXNC1, MISP3, RBM24, PBOV1, STIM1, FCAR, ARAF, COQ6, THBS4, OSBPL6, HMCES, LIMK1, VPS18, MVB12B, ELOVL6, MCRIP1, PHF2, GORASP1, ACP5, EPAS1, CLDN34, CD53, ARHGEF11, MAP3K15, RITA1, WTIP, GLI4, CD177, CCND1, AP3M2, ETV1, TEX2, PRXL2B, NTHL1, SLC22A5, GPAT4, ICAM3, ZNF860, PGAP6, PRPF4, TBC1D13, IDI2, MRTO4, MAU2, VPS25, PHB1, CABLES2, DUSP3, MRPS26, GATD1, PTPRE, LOC128125822, HDHD3, ORMDL3, JADE2, EDF1, OR6B3, FAM168A, KLRC1, RAB29, NEK6, CMKLR1, DEF8, ATAD3C, KLF11, SOWAHC, AHCY, SOX13, NEU1, LRRC47, RPL22, CNTN4, SULT1C3, PTPA, UBE2M, PRELID1, MLST8, TEX264, YIPF1, ZKSCAN2, TSR2, POLE2, GRHL1, MED11, SLC41A3, ANLN, SLC67A1, SLC66A2, HNRNPA0, TTL, NPAS2, TOP2A, NPRL2, DHRS7B, PINLYP, TNFRSF12A, ATP6V0D1, ARHGAP11A, HYAL3, FBXW5, GRINA, TMEM161A, FAM89A, NPBWR2, RILPL1, RANBP10, NCDN, TRIM47, PIGZ, COPRS, GPRIN2, DNAAF5, UBE2Q1, ARSA, ATP6V1G1, ENG, AAR2, TOP6BL, CWF19L1, TMEM41A, DHRS7C, C9orf78, CXCL16, CLPTM1, KIF14, MMP13, CHI3L1, KLHDC4, PRDM11, GET3, NEMP1, HYAL2, DGCR2, ZNF395, KDM5D, WWP2, CDH24, BLTP2, IL4, RYBP, CCL11, POLR1H, MGLL, C1orf105, CPB2, TPRG1L, TMEM127, TMEM178A, PSKH1, FAAP24, S100A7A, ZC4H2, SGK1, TGFBR2, RPS26, SHLD1, DPAGT1, PPIH, PTDSS2, ZDHHC18, SLC27A4, CEP55, TXNRD2, FLYWCH2, TYRO3, SLC16A6, RARA, YIF1A, ACAD8, MAN2A2, ARHGEF5, NDUFA3, FGFR1, EFHD2, TTLL9, ZFAND2A, SLC25A19, TMEM214, NR2C2AP, SLC25A13, AXIN1, MPI, THEM6, ADAMTS2, WRAP53, RNF26, DHX30, RHOQ, SNX32, STAT5A, TBP, CIB1, PABPN1, GRN, BRAT1, KIT, LRP3, CNPPD1, NAXE, XPO6, KIRREL1, USE1, RHBDD2, ANGPTL4, SMUG1, ZNF467, ABCC8, FCGRT, TCEAL5, ZNF213, CLMB, C1orf56, SLC9A1, TMEM198, RFPL4B, GATA3, GNPTG, DUS1L, SYMPK, PEA15, CCL3, OR2V2, CAP2, PHF23, CIAO2B, CST2, DVL3, ASPM, MLPH, SLC16A12, TOR1B, SNRPN, RABEPK, BRI3

Column: 432_2023_5548_MOESM10_ESM.csv--x
Genes (113): MGAT4B, CCL11, MRPL4, NPTX1, GEMIN6, TST, COL8A2, MRTO4, UPK1A, CYC1, NABP2, AIMP2, USP19, OLFML2B, ORMDL3, MLEC, FBXO31, GPRIN2, WWP2, DUS1L, TDP1, MCAM, LRRC47, PINLYP, ERAL1, SYS1, SCAMP4, APEH, GNPTG, AAR2, NOSIP, SCUBE3, TMEM39A, CNPPD1, SLC25A13, RANBP3, AHCY, DUSP22, SOX13, PHB1, CCDC134, CLPP, TEX264, SIMC1, AP3M2, ADAMTS2, RILPL1, REEP4, THBS4, TANC1, PABPN1, PSKH1, BRI3BP, DCAF15, RBBP9, MIS18A, TMEM259, CD177, ANGPTL4, OSBPL10, SGSH, SERPINB3, FTSJ3, ZC4H2, PLAT, EEFSEC, LATS2, PES1, NDUFA3, CABLES2, HMCES, TRIB2, IL1RAP, NFS1, MAMDC2, NUDT16, ARHGEF11, UMPS, FOXC1, SIAE, NARF, GORASP1, IFRD2, FAM168A, CHCHD6, FGFR1, ETV1, TOP6BL, ETV5, BEND3, PRELID1, HNRNPA0, HDHD3, ICAM3, B3GNT9, DKK1, PITPNC1, KCNE2, USP27X, ZNRF3, RITA1, PRDM11, PEA15, ACSF2, LPCAT4, RAB15, SLC22A5, CMTM4, BRAT1, MLST8, ASB13, FCGRT, TMEM129

Column: 432_2023_5548_MOESM13_ESM.csv--Genes
Genes (43): PRKD1, COL5A2, SPOCK1, COL1A1, ANTXR1, FRMD6, PXDN, EFS, OLFML2B, HTRA1, COL1A2, FAP, QKI, COL5A1, THBS2, VCAN, NRP2, AEBP1, SFRP2, CMTM3, INHBA, IFFO1, VEGFC, CRISPLD2, ZNF532, LGALS1, MITF, GAS1, EFEMP2, COL6A3, GPX8, KCNE4, HLX, CTHRC1, ZFPM2, IGFBP7, IL1R1, COL3A1, FBN1, PRICKLE1, SPARC, COL8A1, MXRA8

Column: 432_2023_5548_MOESM14_ESM.csv--Model_genes
Genes (15): FNDC1, FBN1, FSTL1, EFS, GPC6, IGFBP7, COL8A1, HLX, PRICKLE1, GLIS2, FRMD6, GLT8D2, COL3A1, RAB31, COL1A2

Column: 432_2023_5548_MOESM17_ESM.xlsx-Table_S3_122_immune_molecules-ID
Genes (122): CXCR2, TNFSF18, TNFSF13, CXCL9, HLA-DPB1, CD276, B2M, CCL24, HHLA2, CXCL17, CXCL13, HLA-DQA2, KLRC1, TNFRSF25, MICB, CCR1, CXCL10, CCR3, HLA-C, CD70, CCL17, CCR6, XCR1, HLA-DRB1, CXCR5, HLA-A, CXCL12, CCL7, TAP2, TNFRSF13B, CX3CR1, TNFRSF18, TNFSF9, KLRK1, TMIGD2, HLA-G, TNFRSF9, CCL5, HLA-DMB, IL2RA, CXCR6, CCL11, HLA-DRA, CCL19, CD27, CXCL11, XCL1, IL6R, CCR5, CCL1, CCL25, LTA, CCL16, CXCR3, TNFSF13B, CCL28, TAP1, CXCL3, HLA-DQB1, TNFRSF13C, XCL2, CXCL8, PVR, CXCL1, CD28, HLA-DMA, CX3CL1, CCR2, CCL2, CCL3, CD80, CXCR1, HLA-DOA, RAET1E, CD86, TNFRSF4, IL6, CCL20, TNFRSF17, CXCL2, CCL13, CXCL16, ENTPD1, BTNL2, TNFRSF8, HLA-DPA1, CCR10, HLA-B, ULBP1, CCR4, CCL21, CCR9, CD48, CD40, CCL23, CCL22, TAPBP, CD40LG, CXCL5, CXCL6, CCL15, ICOSLG, CCL8, HLA-F, CCL4, CXCL14, TNFSF4, CCR7, CCL18, TNFSF15, CCL27, HLA-DQA1, HLA-DOB, CCR8, ICOS, TNFSF14, CCL26, NT5E, CXCR4, HLA-E, TNFRSF14, CCL14
